Paper: PMC10148110 (part 1 of 3)
Gene lists read by software from the paper's tables and supplementary files (Rummagene). Names were converted to human gene symbols, whatever the organism studied; row order is not kept.

Column: mmc3.xlsx-HPA-Gene_HPA
Caption: Multimedia component 3
Genes (1680): A1BG, A2M, A2ML1, AADACL2, ABHD15, ABI3BP, ABO, ACAN, ACE, ACE2, ACP3, ACP7, ACR, ADA2, ADAM12, ADAM28, ADAM9, ADAMDEC1, ADAMTS1, ADAMTS10, ADAMTS12, ADAMTS13, ADAMTS14, ADAMTS15, ADAMTS16, ADAMTS17, ADAMTS18, ADAMTS19, ADAMTS2, ADAMTS20, ADAMTS3, ADAMTS4, ADAMTS5, ADAMTS6, ADAMTS7, ADAMTS8, ADAMTS9, ADAMTSL1, ADAMTSL2, ADAMTSL3, ADAMTSL4, ADAMTSL5, ADCK1, ADCYAP1, ADGRB1, ADGRE3, ADGRE5, ADGRF1, ADGRG1, ADIPOQ, ADM, ADM2, ADM5, AEBP1, AFM, AFP, AGER, AGGF1, AGRN, AGRP, AGT, AHSG, AIMP1, AKR1B10, ALB, ALKAL1, ALKAL2, AMBN, AMBP, AMELX, AMELY, AMH, AMTN, AMY1A, AMY1B, AMY1C, AMY2A, AMY2B, ANG, ANGPT1, ANGPT2, ANGPT4, ANGPTL1, ANGPTL2, ANGPTL3, ANGPTL4, ANGPTL5, ANGPTL6, ANGPTL7, ANGPTL8, ANKDD1A, ANOS1, ANXA1, ANXA2, AOAH, AOC1, AOC3, APCS, APELA, APLN, APOA1, APOA2, APOA4, APOA5, APOB, APOC1, APOC2, APOC3, APOC4, APOD, APOE, APOF, APOH, APOL1, APOL4, APOM, APOO, ARB2A, ARSF, ARSI, ARSJ, ARSK, ART4, ART5, ARTN, ASIP, ASPN, ASTL, ATRN, AVP, AZGP1, AZU1, B3GAT1, BCAN, BCHE, BDNF, BGLAP, BGN, BLTP2, BMP1, BMP10, BMP15, BMP2, BMP3, BMP4, BMP5, BMP6, BMP7, BMP8A, BMP8B, BMPER, BPI, BPIFA1, BPIFA2, BPIFA3, BPIFB1, BPIFB4, BPIFC, BRINP2, BRINP3, BSPH1, BTBD17, BTC, BTD, BTN1A1, C10orf95, C14orf93, C15orf61, C16orf89, C17orf67, C18orf54, C1QA, C1QB, C1QC, C1QL1, C1QL2, C1QL3, C1QL4, C1QTNF1, C1QTNF12, C1QTNF2, C1QTNF3, C1QTNF4, C1QTNF5, C1QTNF6, C1QTNF7, C1QTNF8, C1QTNF9, C1QTNF9B, C1R, C1RL, C1S, C1orf54, C1orf56, C2, C22orf15, C2orf66, C2orf69, C3, C4A, C4B, C4BPA, C4BPB, C5, C5orf46, C6, C6orf120, C6orf15, C6orf58, C7, C8A, C8B, C8G, C9, C9orf72, CA10, CA11, CA6, CALCA, CALCB, CAMP, CARTPT, CATSPERG, CBLN1, CBLN2, CBLN3, CBLN4, CCBE1, CCDC112, CCDC126, CCDC134, CCDC3, CCDC70, CCDC80, CCER2, CCK, CCL1, CCL11, CCL13, CCL14, CCL15, CCL16, CCL17, CCL18, CCL19, CCL2, CCL20, CCL21, CCL22, CCL23, CCL24, CCL25, CCL26, CCL27, CCL28, CCL3, CCL3L1, CCL4, CCL4L2, CCL5, CCL7, CCL8, CCN1, CCN2, CCN4, CCN5, CCN6, CD14, CD163, CD40, CD40LG, CD44, CD55, CD5L, CD6, CDCP2, CDNF, CDSN, CEACAM16, CEL, CELA1, CELA2A, CELA2B, CELA3A, CELA3B, CEMIP, CER1, CES4A, CES5A, CETP, CFB, CFC1, CFC1B, CFD, CFH, CFHR1, CFHR2, CFHR3, CFHR4, CFHR5, CFI, CFP, CGA, CGB1, CGB2, CGB3, CGB5, CGB7, CGB8, CGREF1, CHAD, CHADL, CHI3L1, CHI3L2, CHIT1, CHRD, CHRDL1, CHRDL2, CHSY1, CILP, CILP2, CKLF, CLCA1, CLCF1, CLEC11A, CLEC18A, CLEC18B, CLEC18C, CLEC19A, CLEC3A, CLEC3B, CLPS, CLPSL1, CLPSL2, CLU, CLUL1, CMA1, CNBD1, CNDP1, CNMD, CNTN2, COCH, COL10A1, COL11A1, COL11A2, COL12A1, COL14A1, COL15A1, COL16A1, COL17A1, COL18A1, COL19A1, COL1A1, COL1A2, COL20A1, COL21A1, COL22A1, COL24A1, COL26A1, COL27A1, COL28A1, COL2A1, COL3A1, COL4A1, COL4A2, COL4A3, COL4A4, COL4A5, COL4A6, COL5A1, COL5A2, COL5A3, COL6A1, COL6A2, COL6A3, COL6A5, COL6A6, COL7A1, COL8A1, COL8A2, COL9A1, COL9A2, COL9A3, COLEC10, COLEC11, COLQ, COMP, COPA, CORT, CP, CPA1, CPA2, CPA3, CPA4, CPA5, CPA6, CPAMD8, CPB1, CPB2, CPN1, CPN2, CPQ, CPXM1, CPXM2, CPZ, CREG1, CREG2, CRELD2, CRH, CRHBP, CRHR2, CRIPTO, CRISP1, CRISP2, CRISP3, CRISPLD1, CRISPLD2, CRLF1, CRP, CRTAC1, CRTAP, CSF1, CSF2, CSF2RA, CSF3, CSH1, CSH2, CSHL1, CSN1S1, CSN2, CSN3, CST1, CST11, CST2, CST3, CST4, CST5, CST6, CST7, CST8, CST9, CST9L, CSTL1, CT55, CTF1, CTHRC1, CTRB1, CTRB2, CTRC, CTRL, CTSB, CTSD, CTSW, CUTA, CX3CL1, CXCL1, CXCL10, CXCL11, CXCL12, CXCL13, CXCL14, CXCL16, CXCL17, CXCL2, CXCL3, CXCL5, CXCL6, CXCL8, CXCL9, CYB5D2, CYTL1, DAND5, DCD, DCN, DEFA4, DEFA5, DEFA6, DEFB1, DEFB103A, DEFB103B, DEFB104A, DEFB104B, DEFB105A, DEFB105B, DEFB106A, DEFB106B, DEFB107A, DEFB107B, DEFB108B, DEFB110, DEFB112, DEFB113, DEFB114, DEFB115, DEFB116, DEFB118, DEFB119, DEFB121, DEFB123, DEFB124, DEFB125, DEFB126, DEFB127, DEFB128, DEFB129, DEFB130A, DEFB130B, DEFB131A, DEFB131B, DEFB132, DEFB134, DEFB135, DEFB136, DEFB4A, DEFB4B, DHH, DHRS13, DHRS4L2, DHRS7C, DHRSX, DIPK2A, DIPK2B, DKK1, DKK2, DKK3, DKK4, DKKL1, DMBT1, DMKN, DMP1, DNASE1, DNASE1L2, DNASE1L3, DPP4, DPT, DRAXIN, DSPP, EBI3, ECM1, ECM2, ECRG4, EDDM3A, EDDM3B, EDIL3, EDN1, EDN2, EDN3, EFEMP1, EFEMP2, EFNA1, EFNA4, EGFL6, EGFL7, EGFL8, EGFLAM, EGFR, ELANE, ELN, ELSPBP1, EMC10, EMID1, EMILIN1, EMILIN2, EMILIN3, ENAM, ENDOD1, ENDOU, ENHO, ENPP1, ENPP3, ENTPD5, ENTPD6, EPCIP, EPGN, EPO, EPPIN, EPPIN-WFDC6, EPYC, ERAP1, ERAP2, ERBB3, EREG, ERFE, ERVMER34-1, ESM1, EYS, F10, F11, F12, F13A1, F13B, F2, F3, F5, F7, F8, F9, FAM131A, FAM177A1, FAM180A, FAM20A, FAM20C, FAM24A, FAM3A, FAM3B, FAM3C, FAM3D, FAP, FAS, FASLG, FBLN1, FBLN2, FBLN5, FBLN7, FBN1, FBN2, FBN3, FCER2, FCGR3A, FCGR3B, FCMR, FCN1, FCN2, FCN3, FCRL5, FDCSP, FETUB, FGA, FGB, FGF1, FGF10, FGF16, FGF17, FGF18, FGF19, FGF2, FGF20, FGF21, FGF22, FGF23, FGF3, FGF4, FGF5, FGF6, FGF7, FGF8, FGF9, FGFBP1, FGFBP2, FGFBP3, FGFR2, FGG, FGL1, FGL2, FLT1, FLT4, FMOD, FN1, FNDC1, FNDC7, FOLR1, FOLR2, FOLR3, FREM1, FREM3, FREY1, FRZB, FSHB, FST, FSTL1, FSTL3, FSTL4, FSTL5, FTCDNL1, FUCA2, GAL, GALP, GAS6, GASK1A, GAST, GATD1, GC, GCG, GDF1, GDF10, GDF11, GDF15, GDF2, GDF3, GDF5, GDF6, GDF7, GDF9, GDNF, GFOD1, GFOD2, GH1, GH2, GHR, GHRH, GHRL, GIP, GKN1, GKN2, GLB1L, GLB1L2, GLDN, GLIPR1L1, GLT1D1, GLTPD2, GNLY, GNRH1, GNRH2, GPHA2, GPHB5, GPI, GPLD1, GPR15LG, GPX3, GPX5, GPX6, GPX7, GREM1, GREM2, GRN, GRP, GSN, GUCA2A, GUCA2B, GZMA, GZMB, GZMH, GZMK, GZMM, HABP2, HAMP, HAPLN1, HAPLN2, HAPLN3, HAPLN4, HBEGF, HCRT, HGF, HGFAC, HHIP, HHIPL1, HHIPL2, HHLA1, HLA-G, HMCN1, HMCN2, HMSD, HP, HPR, HPSE, HPSE2, HPX, HRG, HSD11B1L, HSPG2, HTN1, HTN3, HTRA1, HTRA3, HTRA4, HYAL1, HYAL3, IAPP, IBSP, IFNA1, IFNA10, IFNA13, IFNA14, IFNA16, IFNA17, IFNA2, IFNA21, IFNA4, IFNA5, IFNA6, IFNA7, IFNA8, IFNAR2, IFNB1, IFNE, IFNG, IFNK, IFNL1, IFNL2, IFNL3, IFNW1, IGF1, IGF2, IGFALS, IGFBP1, IGFBP2, IGFBP3, IGFBP4, IGFBP5, IGFBP6, IGFBP7, IGFBPL1, IGFL1, IGFL2, IGFL3, IGFL4, IGIP, IGLL1, IGLL5, IGLON5, IGSF10, IHH, IL10, IL11, IL12A, IL12B, IL13, IL15, IL15RA, IL16, IL17A, IL17B, IL17C, IL17D, IL17F, IL17RA, IL18, IL18BP, IL19, IL1A, IL1B, IL1R1, IL1R2, IL1RAP, IL1RN, IL2, IL20, IL21, IL22, IL22RA2, IL23A, IL24, IL25, IL26, IL27, IL3, IL31, IL32, IL33, IL33R, IL34, IL36A, IL36B, IL36G, IL36RN, IL37, IL38, IL4, IL40, IL4I1, IL4R, IL5, IL6, IL6ST, IL7, IL9, IMPG1, INHA, INHBA, INHBB, INHBC, INHBE, INS, INS-IGF2, INSL3, INSL4, INSL5, INSL6, ISG15, ISLR, ISM1, ISM2, ITGBL1, ITIH1, ITIH2, ITIH3, ITIH4, ITIH5, ITIH6, ITLN1, ITLN2, IZUMO4, JAM3, JCHAIN, KAZALD1, KCP, KERA, KIAA0319, KISS1, KL, KLK1, KLK10, KLK11, KLK12, KLK13, KLK14, KLK15, KLK2, KLK3, KLK4, KLK5, KLK6, KLK7, KLK8, KLK9, KLKB1, KNG1, KRTDAP, LACRT, LAD1, LAG3, LAIR2, LALBA, LAMA1, LAMA2, LAMA3, LAMA4, LAMA5, LAMB1, LAMB2, LAMB3, LAMB4, LAMC1, LAMC2, LAMC3, LBP, LCAT, LCN1, LCN10, LCN12, LCN15, LCN2, LCN6, LCN8, LCN9, LDLRAD2, LEAP2, LECT2, LEFTY1, LEFTY2, LEP, LEPR, LGALS1, LGALS3, LGALS3BP, LGALS9, LGI1, LGI2, LGI3, LGI4, LHB, LIF, LILRA2, LILRA5, LIPC, LIPF, LIPG, LIPH, LIPI, LIPK, LIPM, LIPN, LOX, LOXL1, LOXL2, LOXL3, LOXL4, LPA, LPL, LPO, LRCH3, LRCOL1, LRG1, LRP8, LRRC17, LTA, LTBP1, LTBP2, LTBP3, LTBP4, LTF, LUM, LUZP2, LY6G5B, LY6G5C, LY6K, LY86, LY96, LYG1, LYG2, LYPD6, LYPD8, LYZ, LYZL1, LYZL2, LYZL4, LYZL6, MAMDC2, MAN2B2, MANF, MASP1, MASP2, MATN1, MATN2, MATN3, MATN4, MBL2, MDK, MEGF6, MEI1, MEP1B, MEPE, MET, METRN, METRNL, METTL24, METTL9, MFAP2, MFAP4, MFAP5, MFGE8, MGAT4A, MGP, MIA, MIF, MISFA, MISO1, MLN, MMP1, MMP10, MMP11, MMP12, MMP13, MMP16, MMP17, MMP19, MMP2, MMP20, MMP21, MMP24, MMP25, MMP26, MMP28, MMP3, MMP7, MMP8, MMP9, MMRN1, MMRN2, MSMB, MSMP, MST1, MSTN, MTCL2, MUC1, MUC13, MUC16, MUC20, MUC4, MUC5AC, MUC5B, MUC6, MUC7, MUCL1, MXRA5, MXRA7, MYDGF, MYOC, MZB1, NAMPT, NAPSA, NAXE, NBL1, NCAN, NDNF, NDP, NECTIN1, NECTIN4, NELL1, NELL2, NENF, NGF, NHLRC3, NICOL1, NID1, NID2, NMB, NMS, NMU, NODAL, NOG, NOTUM, NPB, NPC2, NPFF, NPNT, NPPA, NPPB, NPPC, NPS, NPTX1, NPTX2, NPVF, NPW, NPY, NRG1, NRG2, NRG3, NRG4, NRN1L, NRP1, NRP2, NRTN, NT5DC3, NTF3, NTF4, NTN1, NTN3, NTN4, NTN5, NTS, NUCB1, NUCB2, NXPE3, NXPE4, NXPH1, NXPH2, NXPH3, NXPH4, OAF, OBP2A, OBP2B, OC90, ODAPH, OGN, OIT3, OLFM1, OLFM2, OLFM3, OLFM4, OLFML1, OLFML2A, OLFML2B, OLFML3, OMD, OOSP2, OPRPN, OPTC, ORM1, ORM2, OSM, OSTN, OTOA, OTOG, OTOL1, OTOR, OTOS, OVCH1, OVCH2, OXT, P4HB, PAEP, PAM, PAMR1, PAPLN, PAPPA, PAPPA2, PATE1, PATE2, PATE3, PATE4, PCDH12, PCDHA1, PCDHA10, PCOLCE, PCOLCE2, PCSK1, PCSK1N, PCSK2, PCSK5, PCSK6, PCSK9, PCYOX1L, PDCD1LG2, PDGFA, PDGFB, PDGFC, PDGFD, PDGFRL, PDYN, PEBP4, PENK, PF4, PF4V1, PGA3, PGA4, PGA5, PGC, PGF, PGLYRP1, PGLYRP2, PGLYRP3, PGLYRP4, PI15, PI16, PI3, PIBF1, PILRA, PINLYP, PIP, PKDCC, PLA1A, PLA2G10, PLA2G12A, PLA2G12B, PLA2G1B, PLA2G2A, PLA2G2C, PLA2G2D, PLA2G2E, PLA2G3, PLA2G5, PLA2G7, PLA2R1, PLAC1, PLAC9, PLAT, PLAU, PLG, PLGLB1, PLGLB2, PLOD3, PLTP, PM20D1, PMCH, PNLIP, PNLIPRP1, PNLIPRP3, PNOC, PODN, PODNL1, POMC, PON1, PON2, PON3, POSTN, PPBP, PPIA, PPIB, PPY, PRADC1, PRAP1, PRB1, PRB2, PRB3, PRB4, PRELP, PRG3, PRG4, PRH2, PRL, PRLH, PROC, PROK1, PROK2, PROS1, PROZ, PRR27, PRR4, PRSS1, PRSS12, PRSS16, PRSS2, PRSS22, PRSS23, PRSS27, PRSS3, PRSS33, PRSS35, PRSS36, PRSS37, PRSS38, PRSS48, PRSS51, PRSS53, PRSS54, PRSS57, PRSS58, PRSS8, PRTN3, PSAPL1, PSG1, PSG11, PSG2, PSG3, PSG4, PSG5, PSG6, PSG7, PSG8, PSG9, PSORS1C2, PSPN, PTEN, PTGDS, PTH, PTH2, PTHLH, PTK7, PTN, PTPRS, PTPRZ1, PTX3, PTX4, PVR, PXDN, PYY, PZP, QPCT, QRFP, QSOX1, R3HDML, RAET1G, RARRES2, RBP3, RBP4, REG1A, REG1B, REG3A, REG3G, REG4, RELN, REN, RETN, RETNLB, RGMA, RLN1, RLN2, RLN3, RNASE1, RNASE10, RNASE11, RNASE12, RNASE13, RNASE2, RNASE3, RNASE4, RNASE6, RNASE7, RNASE8, RNASE9, RNASET2, RNLS, RNPEP, RPTN, RS1, RSPO1, RSPO2, RSPO3, RSPO4, RSPRY1, RTBDN, S100A12, S100A13, S100A7, S100A8, S100A9, S1PR3, SAA1, SAA2, SAA4, SBSN, SBSPON, SCG2, SCG3, SCG5, SCGB1A1, SCGB1C1, SCGB1C2, SCGB1D1, SCGB1D2, SCGB1D4, SCGB2A1, SCGB2A2, SCGB2B2, SCGB3A1, SCGB3A2, SCPEP1, SCRG1, SCT, SCUBE1, SCUBE2, SCUBE3, SDC1, SDC4, SECTM1, SELENOP, SEMA3A, SEMA3B, SEMA3C, SEMA3D, SEMA3E, SEMA3F, SEMA3G, SEMG1, SEMG2, SERPINA1, SERPINA10, SERPINA11, SERPINA12, SERPINA3, SERPINA4, SERPINA5, SERPINA6, SERPINA7, SERPINA9, SERPINC1, SERPIND1, SERPINE1, SERPINE2, SERPINE3, SERPINF1, SERPINF2, SERPING1, SERPINI1, SERPINI2, SFN, SFRP1, SFRP2, SFRP4, SFRP5, SFTA2, SFTPA1, SFTPA2, SFTPB, SFTPC, SFTPD, SHBG, SHE, SIRPD, SLAMF1, SLIT1, SLIT2, SLIT3, SLITRK1, SLPI, SLURP1, SLURP2, SMIM31, SMIM43, SMOC1, SMOC2, SMPD1, SMPDL3A, SMPDL3B, SMR3A, SMR3B, SNED1, SOD3, SORL1, SOST, SOSTDC1, SPACA3, SPACA5, SPACA5B, SPACA7, SPAG11A, SPAG11B, SPARC, SPARCL1, SPATA20, SPINK1, SPINK13, SPINK14, SPINK2, SPINK4, SPINK5, SPINK6, SPINK7, SPINK8, SPINK9, SPINT1, SPINT3, SPINT4, SPMIP8, SPOCK1, SPOCK2, SPOCK3, SPON1, SPON2, SPP1, SPP2, SPRING1, SPX, SRPX, SRPX2, SSC4D, SSC5D, SST, ST6GAL1, STATH, STC1, STC2, SVBP, TAC1, TAC3, TAC4, TAFA1, TAFA3, TAFA4, TAFA5, TBL2, TCN1, TCN2, TECTA, TECTB, TEK, TENT5B, TEX101, TEX264, TF, TFF1, TFF2, TFF3, TFPI, TFPI2, TFRC, TG, TGFA, TGFB1, TGFB2, TGFB3, TGFBI, TGFBR3, THBS1, THBS2, THBS3, THBS4, THEM6, THNSL2, THPO, THSD4, THSD7A, TIMP1, TIMP2, TIMP3, TIMP4, TINAG, TINAGL1, TLL1, TLL2, TMEFF2, TNC, TNF, TNFAIP6, TNFRSF11B, TNFRSF18, TNFRSF1A, TNFRSF1B, TNFRSF25, TNFRSF6B, TNFSF10, TNFSF11, TNFSF12, TNFSF13, TNFSF13B, TNFSF14, TNFSF15, TNN, TNR, TNXB, TOR2A, TPSAB1, TPSB2, TREML4, TRH, TSHB, TSKU, TSLP, TSPEAR, TTC9B, TTR, TUFT1, TULP2, TULP3, TWSG1, TXNDC16, UCMA, UCN, UCN2, UCN3, ULBP2, UMOD, UQCC6, UTS2, UTS2B, VASH1, VASH2, VASN, VCAN, VEGFA, VEGFB, VEGFC, VEGFD, VGF, VIP, VIT, VMO1, VSTM1, VSTM2A, VSTM2L, VSTM4, VTN, VWA1, VWA2, VWA3A, VWA5B1, VWA7, VWC2, VWC2L, VWCE, VWDE, VWF, WDR25, WFDC1, WFDC10A, WFDC10B, WFDC11, WFDC12, WFDC13, WFDC2, WFDC3, WFDC5, WFDC6, WFDC8, WFDC9, WFIKKN1, WFIKKN2, WIF1, WNT1, WNT10A, WNT10B, WNT11, WNT16, WNT2, WNT2B, WNT3, WNT3A, WNT4, WNT5A, WNT5B, WNT6, WNT7A, WNT7B, WNT8A, WNT8B, WNT9A, WNT9B, XCL1, XCL2, XYLT1, XYLT2, ZG16, ZG16B, ZP1, ZP2, ZP3, ZP4, ZPBP, ZPBP2

Column: mmc3.xlsx-HPA-Gene_name_in_threshold; mmc3.xlsx-Phobius-Gene_name_in_threshold; mmc3.xlsx-MDSEC-Gene_name_in_threshold; mmc3.xlsx-SignalP-Gene_name_in_threshold; mmc3.xlsx-SPOCTOPUS-Gene_name_in_threshold
Caption: Multimedia component 3
Genes (31): ATP5F1A, CNN2, EWSR1, FN1, H2AC20, H2AC25, H2AC6, H2AC7, H2AJ, H2AX, H2AZ2, KRT8, LSM3, MYL6B, NUCKS1, PEA15, PRDX4, PSMB6, RPS15, SEPTIN11, SEPTIN6, SEPTIN7, SEPTIN8, SFN, SPTAN1, SRSF2, TXN, TXNDC12, YWHAB, YWHAG, YWHAH
